Paper: PMC11492698
Gene lists read by software from the paper's tables and supplementary files (Rummagene). Names were converted to human gene symbols, whatever the organism studied; row order is not kept.

Column: 12943_2024_2094_MOESM2_ESM.xlsx-Additional_Table_S4b-Additional_Table_S4b_List_of_the_target_genes_of_selcted_CORSAIR_miRNAs
Genes (981): SDCCAG8, ZNF665, SRCIN1, SLC25A37, DUSP16, TMEM174, MICALL1, ABCB7, NAV1, GYS1, PIGR, TSPAN11, MDM4, REPS1, SPPL3, TNRC6B, HYPK, HYCC2, CENPA, PDLIM3, MFSD2A, PLAA, AIFM2, NKD1, GALNTL6, TAS2R4, USP48, BCL2L2-PABPN1, APOL6, EPB42, MED16, HEATR5A, PXMP4, BLOC1S4, FFAR4, PRPF38A, FBRS, ZNF275, MSRB2, POLQ, IRF6, CISH, PARD3, SYNJ2BP, TIMM10, ZNF454, RCOR1, EREG, TBL3, ZNF439, ADAMTS4, ATP1B3, PEAK1, TBC1D23, NFYA, TIMM50, WDR12, KLHL7, GNB5, AGMAT, NIPA1, ABCG8, BRPF3, ZNF582, DNAL1, MYPN, RBM41, IQGAP1, TRAF3IP2, MIPOL1, RNF152, GOLGA2, GK5, TXLNG, RBMS3, ZNF267, P2RX7, GLUL, STARD10, ZMAT3, LEAP2, CLDN12, ARRB2, TNFSF14, FKBP9, NRBF2, NUP133, ARFGEF3, PLPBP, GAN, FLT3, MON1B, ZNF578, SP1, MMP14, PCP4L1, GPBP1, SERINC3, ARHGAP29, CEP20, RBM4, MBTPS1, ZNF791, ZYG11A, TP53, SCOC, POFUT3, LY6G5B, CEP68, NDUFB4, CFL1, NOTCH3, BDP1, WNT7B, TP53INP2, MED13, NFKBIB, CWC25, DNAJB6, ZNF207, METTL8, ELOC, RASA2, GRAMD1B, PLPP3, PTCHD1, HIF1AN, ZNF699, MYOCD, CNST, PLXNA3, HLA-A, PRPS2, EFHC1, WWC1, ACKR3, POLD3, HILPDA, N4BP2L2, COX19, TMOD3, NDE1, TM4SF5, CEP72, MXI1, C2orf15, SPA17, OLAH, DEGS1, NR2F2, ETV3, SMAD3, CWF19L1, MRPS10, TCERG1L, DRAXIN, ZNF257, VXN, PRKCA, EIF4E2, MCOLN2, WNT4, SIPA1L1, VNN1, HIPK1, LDLR, NANOG, PDE6A, DCTN6, FSD2, LRRC15, ABHD12, SHE, TMEM134, CAMK1D, CALCOCO2, MN1, PPP2R3A, PRPF6, TRUB2, LRRC27, PPP6C, DCAF7, RSBN1, NIPBL, FBXO47, CAP1, GPR137B, SLC2A1, TTYH3, XYLT2, TENT5B, TRIOBP, FEZ2, HOXA9, AHI1, DENND5B, ASB16, SPEM1, LMO3, RNF125, XTBD1, PDHB, DPP9, PIGM, ZBTB7B, MIXL1, ATAD2B, ALDH6A1, TNRC6A, GNG12, FAM185A, MBNL1, NLGN1, SLC25A44, DCTN5, ZBTB7A, KIAA1549, SLC25A5, CSNK1G2, VEGFA, ZNF347, GRM6, ABCF1, RPL14, PAK3, LPIN1, S1PR1, TTLL12, TMCC3, CALHM5, EMP2, PCNT, LMBR1L, CNNM4, RUNDC3B, TRIM65, ZNF844, ATXN3L, FHDC1, CTNS, NUGGC, FUCA1, C18orf32, RRP7A, WDR53, ZFP14, CCDC85C, IRAK4, SERTAD4, ARF6, LAIR1, CNKSR3, PHF12, FAM13B, TLCD2, FAAP24, RNF34, DYM, BARX2, RAI1, DPYSL5, PTGDR2, LYRM7, AGA, ATCAY, XPNPEP3, ASB8, GRIK3, LMF2, PPP1R3E, GNE, RNF115, NIPAL1, TJP1, ADAMTS5, TENT5C, CLMP, CDC14B, AGTPBP1, SYNPO2, RHOH, ZEB1, SFPQ, RPS4X, GJD3, KLHL27, EIF4G1, CRISPLD2, GNA12, TXK, SCO1, SERF2, MIS18A, IFITM3, BTN3A2, ZNF551, ABHD15, FOXK1, COL4A4, GGA2, FAHD1, CNPPD1, CLDN19, NCAPG2, PNRC1, FRMD6, TP53INP1, SLC35F6, CD96, EZH2, PGBD4, OTUD1, TPMT, CDH1, HSPA6, NKX2-1, GPN2, SGTB, ZBED1, RTN2, H2BC14, GRB10, H2BC11, ZKSCAN3, CCDC198, TNIP3, MYO1C, VSIG1, HMGN5, CBX5, GALNT10, VCP, CNGA2, KY, ATF4, NFIC, STC2, ZCCHC24, COA8, SNRNP48, H2AC12, C2CD4B, SGO1, ARPP19, TMED2, ZNF708, TRAPPC10, ADNP, ZNF7, RRP1B, RUSF1, ULK2, TRIP11, TGFBR3, IGF2, TEAD1, RPS6KA1, ZNF724, ELOB, MPPE1, ATP5MC1, BST2, DNAAF3, OSTF1, SCML2, STAT1, SOD2, MFGE8, MUC4, SP110, HAS2, SLC6A6, CANX, ANKFY1, MSANTD3, RBL1, THAP6, PDE4DIP, OCIAD2, TXLNB, IFFO2, ZSCAN2, TIAL1, SIGLEC11, PPP4R2, FAM241A, OCIAD1, PIAS2, FAM167B, CXCR4, CYTIP, SLFN13, RBM3, F2RL1, QSOX1, SMAD6, PURB, SLC43A1, SLC7A11, RNF19A, ZNF626, PARD6G, EMC3, ANG, C1orf21, ADIPOR2, TFIP11, GPC5, GATAD2B, PLEKHM3, RNF213, RAB3IP, LAT2, ANKRD9, SUGT1, TLR10, CDS2, ZSCAN16, PRKAR1A, BUD23, EIF4A1, ISCA2, C1orf50, KRABD4, DACT3, SEC14L4, SANBR, LRRC59, DNAH1, AMD1, PPP2CB, MTCH2, IKZF3, ANO7, KRT5, CAV1, KIF1B, PPP1R15B, MMAB, SPIC, PRICKLE4, TIMM29, ZHX3, TGIF1, FAM13C, CHD2, CXorf38, PPM1A, TNS3, PANK3, ARL6IP1, DNAJB2, HAUS2, CD47, SETD2, DPYSL2, BMP2, TUBB4A, TENM3, KANSL3, EGR2, APOH, MTMR9, MEAK7, MID1, INTU, TMEM184C, CERS6, PTCHD3, BBOF1, PDZD8, PBXIP1, PIK3C2A, SLIT1, COPB2, GABARAPL1, SETD5, TBC1D16, PHF3, ZNF460, RABGAP1L, TNRC6C, PNKD, GPRIN3, GPR55, SLFN12, DSN1, GPAT4, ENDOD1, COPB1, CSGALNACT1, WDR47, PKM, HSPA4L, CRCP, MMP2, RYK, CD55, CSNK1E, CIAO1, ZNF440, SLC26A2, CAVIN1, IL10RB, FAXC, PDCD4, PWWP2A, FGFR1, SPIB, KLF6, DNAJB4, GPX7, H4C15, STAC2, SLC25A16, ACKR5, CFL2, THAP1, CEP104, ANKRD65, MET, PHF10, CNOT6, NPFFR1, ZNF286A, BSG, JCHAIN, STAT5B, RANGAP1, HEATR1, ZSWIM9, SPAG16, DSP, LIPG, PLAAT3, ISG20L2, NME6, APOA1, ZNF431, ARHGEF3, DNASE2, KPNA6, ABHD2, USP15, CAMKK2, SSR2, ISY1, ADM, PARP1, CBL, SNX2, CAPZA2, LRRD1, MIER3, LSM8, HECTD1, ORAI2, ENTPD4, H4C14, KIF3A, TBL1XR1, UBE2V2, FAM89A, MANBAL, PTPRC, SLC25A33, BUB1, APP, TIMM23, NDUFV3, OSCP1, TMEM86B, TMEM33, GJD2, INTS7, PRXL2A, USP54, MCAM, ABHD18, ANAPC13, TLR7, ATP2A2, ACOX1, BMP8B, ARK2C, WWC2, PRR23A, CFAP418, ZBED4, CDIPT, GOSR1, ACO1, PRIM1, ECHDC3, TIMM8A, BBS5, PDIA6, TADA2B, TOM1, TIPE1, TMEM127, TARDBP, MIF, NUP93, ZNF786, INAFM1, PXK, MTSS2, LRRC2, RABL3, ATP5F1A, TOR1AIP1, SERINC1, PLXDC1, RAB11FIP1, PPIE, SLC33A1, IRF2BP2, SYNPO2L, SLC7A14, G6PC1, STX4, POU2AF1, HMGB1, SYAP1, PLEC, ZNF384, AKIRIN1, MAN2B2, RPL24, KCNK5, KLHL21, EMC7, AGO3, XKR6, RDH10, LMTK2, PPIB, MS4A3, AGPAT5, TRPV2, ZNF70, PSMC1, TCN2, GABRA5, TMEM50A, E2F1, RRP36, FBXO42, MBD1, SENP8, LRAT, CDKN1B, WDFY2, SLC22A6, PTPRR, ELK1, MYLK3, TTC31, INCENP, FFAR2, ZNF429, CCDC30, METTL21A, XPOT, MLXIP, MAGT1, CCS, SLCO3A1, HACL2, SWSAP1, MYH9, RNF19B, CAMK4, LGSN, CDKL1, TEKT3, SOCS5, RABGGTB, ZC2HC1C, COL9A2, WASF2, LNPK, ATP5PB, OTUD7A, ADRM1, CBX6, ATG10, ZNRD2, PLEKHA2, SAR1A, BHMT2, DNAJB13, RUNX1T1, VIM, TFAP4, GJC1, PERP, SZRD1, LRRC57, NUP155, SLC6A4, GTF2H2C, SKIDA1, ARHGEF37, CAPNS1, ID4, PLD1, GTF2H3, NEK8, TEP1, SLC1A5, PTPN4, CAST, BIRC5, BLCAP, SMARCD2, ATP9A, BAX, MBD6, GNG11, SLC35F5, ENPP5, NUDT3, ZNF426, MASTL, SIGLEC9, SMIM7, SMUG1, DDI2, TASL, ZMYND8, POLR3A, EIF2B2, RNF157, SRCAP, SCN2B, TMEM92, SLC43A2, TRIM72, C14orf119, A1CF, PLEKHS1, HNRNPC, ZBTB8A, ZNF470, RUNDC1, WFDC6, ATP2B1, MSH3, HOOK3, CD4, SPTBN1, MAPK13, NOL9, SPARC, C8A, ANKS4B, ZNF395, CTSZ, PAIP2B, CDK19, MANEAL, NBEAL1, NR4A3, RAB13, H2BC21, VTI1A, CAMK2N1, HIP1, GATD3, HS3ST1, GIGYF2, KCTD20, UBE2Z, TRIM35, TTC4, MICA, CELSR2, PCYT1A, MPPED1, PPM1F, PRKAB1, NPHS1, ATP2B3, PGM2L1, APEX2, ACOT9, CEP135, AZIN1, MFSD11, ZNF350, MTRFR, ELMOD1, LMNB2, HSPA14, MESD, DIS3, RABIF, MRPS27, ESR2, TMTC1, UBOX5, DNAJA1, MRPL37, REL, FOXRED2, EP300, ZNF485, FRAT2, DNAAF10, MGAT4A, C4orf36, PTP4A1, ENTREP3, LCTL, GARIN1A, EPHB2, GTF2H5, PLXDC2, FOSL2, S1PR3, XIAP, CPT1A, ZNF878, RAPGEF6, BMPR1A, SMC1A, ATG9A, C15orf40, CARHSP1, MLN, PATL1, CNNM2, CORO2A, ARID3A, ATXN1, AS3MT, TNFSF15, NAMPT, TMOD2, GDF7, VPS53, MRM3, ATL2, NMNAT1, PHLDA1, CHTF8, ARSL, WDR77, STK11, EIF4G3, MAZ, BCL11B, FXYD5, LDLRAD4, YPEL1, CYB5A, POFUT1, ATP13A3, MCM6, ZNF682, MYCBP, HNRNPA0, DCPH1, CREB1, SIX4, QRFPR, CCR6, TNPO2, CFAP68, RESF1, MT1A, EXO5, GTF2H2, MRPL52, RAB9A, JAML, RCC2, SLC35G1, MAT2A, F2R, CASP8AP2, RABAC1, MACROD2, TNS4, SULT1B1, DGCR6L, RAP2B, SPRING1, FGD6, PABPN1, ZNF107, LRIF1, IP6K2, LDHA, HOXB6, XPR1, IST1, OTUD7B, DLG5, MCTS1, SOX2, ALDOA, SEMA7A, SNAI2, ZBTB25, SP2, RAB21, PRELID2, ELP2, SMC3, MMUT, CDK2, LRRC58, DIS3L, MYB, CACYBP, GRID1, LDHD, WDR97, NPHP1, TTPAL, APOBEC4, CERS4, EFCAB11, PDE4C, PITPNA, ICA1L, TSC22D1, TECPR1, KIAA0930, TUBA1C, SPTB, MYO1F, CA12, SH3BP5, CEP95, LAMC1, GMEB1, ISY1-RAB43, TRPS1, SMPD1, KCNK3, PNPLA3, HMBOX1, ZNF573, SKAP2, JDP2, SNAPC3, DDOST, PLCXD3, PROSER2, JPH2, RFK, ATXN3, DSTYK, NFASC, GPR137C, CYCS, CENPM, LTBP2, ICE1, SNX19, HUWE1, PLOD2, PTGIS, BCAS4, DHTKD1, ZNF625, ACSL6, C5orf63, PDE7A, NUBPL, ZNF514, PTEN, NSUN4, AMOTL2, XKR4, WSB1

Column: 12943_2024_2094_MOESM2_ESM.xlsx-Additional_Table_S11-Unnamed_4
Genes (1670): GATAD2A, UBE3C, DYRK1A, PLEKHA3, LSM14A, FBXO21, AZIN1, RAB11FIP1, HOXA10, ABLIM1, KMT2D, GDE1, ZNF207, ETS2, C5orf24, NPTX1, FOXJ2, BMI1, COL5A1, ENAH, MYH9, SMARCA2, NAA30, CD47, ACOT9, MARCHF7, SELENOI, ARFGEF2, ATF7IP, ZNF267, PARP15, COPS7B, SDAD1, LRIG3, USP47, TSC22D3, ZNF146, ELL2, SLC7A5, GRB10, ZNF768, SMURF1, TMEM170A, AHRR, HOXA9, NDFIP2, DSEL, ABHD2, CAMTA1, HP1BP3, SLC6A6, TLCD2, MCL1, EXTL2, FNDC3B, UBR1, RO60, RFC3, MBD6, EIF2B2, ATRX, IFT38, TRIM33, HIVEP3, XPOT, MNT, RALGDS, LIN7C, ZDHHC21, NCK2, VMP1, SEC24C, NFYA, WASF2, MON1B, HNRNPUL1, FBN2, STAT6, PNN, MDM2, LDLR, HSPA4L, CEP135, TM4SF1, RAD54B, SNTB1, TENT4B, BCL2L2, MPZL1, ERGIC2, ZNF426, MDN1, PPP1R15B, KLHDC10, BAZ1A, PTPN14, DSTYK, HIPK2, KLC1, ADIPOR2, SPEN, LIF, PHF10, JMY, ARF1, MAP4, PCMTD1, MICA, IFFO2, SLCO3A1, DUSP4, LONRF2, LDHA, ADAMTS1, CSNK1E, CIAO1, VASP, RC3H2, XRN1, NCKAP1, RPLP0, THRAP3, KPNA6, ZNF566, TXNIP, PEX26, TNPO1, CEBPA, PLOD2, ARRDC3, SLC11A2, VKORC1L1, TMCC1, KMT2A, SSRP1, TXLNG, PAPOLA, AGO1, CHD7, IMP3, TKT, TMEM127, G6PD, PCK1, NRIP1, SLC26A2, SLC25A17, TBC1D10B, FGD6, MLLT6, HMGXB4, GTF2H5, PSAT1, BACH1, CNOT6, CORO1C, HMGB1, SORCS2, LEFTY1, ZBTB46, ITGAV, FYTTD1, POFUT4, NUP43, CDKN1C, CAPZB, LAX1, TRIM44, LUC7L3, CCDC186, TNFRSF10B, TMX4, BTBD3, UTP20, TNPO2, ZFYVE26, MX1, MLEC, ENTHD1, COL12A1, LETMD1, RNF167, WDR82, H3-3B, FAM199X, MAN1A1, QSOX1, ZNF17, CRK, OAZ1, C15orf40, STOX2, USP15, ADGRL2, HSPH1, KIAA1586, STOML1, TOP2B, CALU, RICTOR, IRS2, CNBP, KIF5B, SLC16A9, HSPA8, NAA15, TRIM59, ELP2, AR, TRPS1, SPIN4, ZNF507, EGR1, ZMPSTE24, DENND4B, YWHAG, PALM2AKAP2, ANP32A, PSMD2, SOD2, KIF3A, FOXRED2, WAC, TTYH3, COL4A1, PUM2, DDX5, BRD8, STMN1, BBC3, NUP155, ZFHX4, DDAH1, MYO6, PEDS1, EPB41L1, FBXW2, SEPTIN11, RB1CC1, PRRC2A, ZNF354B, BBX, TGFBR3, SRRM2, GM2A, ZNF462, DLL1, NSD2, ZNF431, TTC28, MDC1, DKK1, BRWD1, MMGT1, ZNF512B, JADE2, SQLE, DSE, ID4, CPNE8, TMEM109, CEP70, DHX9, ARPP19, TOMM20, SOX11, NPM3, DNAJC13, SURF4, NSD3, EP300, WDR1, LCLAT1, DNAJC5, LYRM2, SCO1, WEE1, BCAT1, CSDE1, HIPK3, NUP160, BTAF1, MKNK2, FAS, GLUL, BPTF, SLC67A2, EIF3A, DNAJB9, ZBTB34, AKIRIN1, COL1A1, GIGYF1, IPO5, MAP3K20, AP2B1, SCAF11, EPAS1, ORAI2, PPP6R3, SLC5A12, AMOTL2, TGFBR1, SRPRA, ASAP2, PRMT5, EPM2AIP1, PHF13, MPRIP, MYB, REV3L, KCNK5, TULP4, MAPK1, RSBN1, RNF41, IPMK, BNIP2, ZNF638, HMGA2, YWHAB, SPRTN, RNF38, SPOPL, CSNK1A1, KDM7A, PTPN11, ANKFY1, SIRT1, DSN1, MIGA1, ZNRF2, UCHL1, SGPL1, PANK3, HNRNPD, WBP4, DNA2, CCNE2, ARCN1, EIF5, GIGYF2, CASP8AP2, SF1, RGMB, CAMSAP2, TMEM250, ZNF844, ASPNAT, CLASP1, ADCY9, RAPH1, SMAD5, MSH6, MFAP3, ID3, ATP6V1A, IFIT5, PPM1F, ZKSCAN8, TET2, GNAS, MIER3, FAM135A, H2AZ2, PMEPA1, IGHMBP2, SCML2, AFAP1, NUP98, CSGALNACT1, RNF145, CUX1, SP1, TMTC1, CELSR3, VEZT, HAPSTR1, NFAT5, LEPROT, LGR4, RFX1, STK38, HNRNPA1, RC3H1, ANKS4B, REST, ZNF791, SYDE2, PRDM1, P4HA1, PCYT1A, DCK, CCNA2, RNF103, ATP13A3, GTF2A1, CLIP1, EFCAB14, BTF3L4, SPARC, FAM3C, SEC16A, XYLT2, ZNF580, WNT4, SP3, ALDOA, AK3, MAPRE2, APP, SCAMP2, CRY2, RNF11, BTG3, RAPGEF1, PIP5K1A, CTBP1, KIF1B, BCLAF3, NHLRC3, NKTR, NCBP2, ERO1A, ZBTB43, SPATA2, TOR1AIP1, ANKIB1, TNKS2, TET1, LENG9, AFF4, TPM3, CRISPLD2, ATXN1L, TBC1D4, CDC25B, PTPN1, PFKM, QNG1, CAPRIN1, PHF23, CEP55, PLS3, H2BC21, DNAJB6, MAP3K2, TMCC3, TUBB, PDIK1L, DHCR24, FUS, COQ8A, U2SURP, MYO1C, KMT2B, MYOCD, CPEB4, YWHAH, AKAP11, MCM6, AP1G1, RNF115, MRPL51, LAMB2, PHF12, KLF9, TIPARP, STK4, RHOB, DDR2, STK17B, ITGA2, SKA2, SECISBP2L, HEXIM1, TMEM138, ZBTB18, DCP2, MAGT1, SLC2A1, SAMD9L, CREB1, GNA13, HNRNPDL, RPL35A, LRBA, TGFBR2, FZD5, IGFBP5, TM9SF3, XPR1, AP1S3, EDEM3, BCL2L11, NEGR1, PTBP3, INSIG2, NF1, BMP2K, CREBRF, CBX3, USP24, NUF2, FZD3, IKZF3, FKBP15, PABPN1, SHOC2, GRB2, KLHL27, MYADM, PRKX, ZBTB8A, CHERP, NUFIP2, NLGN1, ZNF35, ROBO1, TMEM47, CCT5, INHBA, PCMT1, SF3B3, ATP9A, HIC2, RBM25, STYX, KLHDC3, CLTC, PPP1R8, POLR1F, IGF1R, ZFYVE16, USP33, TMEM167A, RNF19A, ITPR1, DYNC1LI2, TRIP11, MTMR9, ASXL1, ATXN7, GCN1, SMAD3, NUP153, PDIA6, IRS4, ZMAT3, WLS, SPCS3, VPS4B, RRP1B, ARL6IP1, ZSCAN25, CNEP1R1, MRS2, MBNL2, ARID1A, QSER1, SLC19A2, CEMIP2, HECTD1, AKT2, SLC4A7, CCSAP, AZI2, DPP8, FOXO1, SETD7, SLC35D4, UBE4A, CAPRIN2, SEC24A, SMARCA5, PNPLA8, DDI2, SLC16A5, PIK3R4, FAAP24, CBX6, ABHD14B, DDX6, EFR3A, NHLRC2, MTPN, FLNA, PNRC1, SPRED1, FICD, KMT2C, MRFAP1, RPL11, CALM1, IRF4, CFL2, FOXN2, SEL1L, UBE2V2, MYLIP, FHIP2A, SUN1, FAM13B, RLF, SLC33A1, CCDC47, APC, ARRDC4, CDK13, RBM12, ELK4, LRRC15, SRC, ANP32E, PRLR, ACADSB, RAB13, DIS3, APOLD1, TES, AK2, YOD1, KIF2A, FAM114A1, PTP4A1, RASSF8, RBBP6, RAB3GAP1, NSD1, ARIH1, MRPS27, ITM2A, KIAA0232, PDCD4, UHMK1, TRIB1, DEK, RBAK, GFPT1, HSP90B1, TMEM97, MINPP1, ZNF107, PIP4K2B, SETD2, VPS54, CDV3, UBAP2L, SPTBN1, PRKDC, KAT6A, SF3B1, EIF1AX, DDHD1, SESN1, EMC10, STEAP3, GPATCH8, GRAMD1B, SZRD1, AGO2, SYNM, ABHD13, ZNF24, KTN1, FOXN3, CHD4, ENSA, FSTL1, GSK3B, ZNF780A, CNIH1, HERPUD2, GAB1, ATP2B1, EIF5B, TMF1, PPP1CB, HLA-A, SNX2, ANXA11, KLHL15, NTRK3, RAB21, ENPP4, PNRC2, MIEF1, RHOA, ASAH1, BTBD7, KCTD20, ZEB1, FZD6, ADAM17, SLC43A2, CNOT4, PITPNA, SYNCRIP, NOL9, UTP18, PHTF1, XIAP, IL6ST, IQGAP1, HDGF, INTS8, TRIM65, RANGAP1, SERTAD2, ZNF217, PLEKHA1, DSTN, ZNF91, ABCE1, SLC25A5, ZBTB20, SOX4, BIRC2, CEP43, ENTREP3, PTEN, INCENP, TNRC6B, RHOT1, KRT80, NLK, ZNF106, PYCARD, SERINC1, ACTB, IGF2, PHF19, SAP18, ARID3A, WRNIP1, MBTPS2, ERCC1, FRMPD4, DNAJC10, OTUD6B, ZC3HAV1L, SLTM, CUL4B, DKK3, ACVR1B, ARLN, GOLGA7, RABGEF1, DEPDC1, NCEH1, PLEKHB2, LARP4, E2F1, ATIC, ADNP, KLHL28, SIX4, HMGN2, SLC30A1, ZDHHC9, WNK1, LCOR, TMEM120B, HCFC2, AFF2, SLC38A2, UBXN7, VCF1, PTGFRN, SLC7A11, GPD2, RDH11, SMAD2, BCOR, SERF2, PNPLA2, LRRC58, LTAP1, ZNF12, MKI67, ANKEF1, FXR1, TXLNA, PPP1R12A, CHAC1, BICD2, PAX8, FAHD1, STOM, MAK16, ENTPD4, POLR2D, XPO1, CABLES1, CEBPZ, CNIH4, RAB5B, CTDSPL2, APPL1, FOXJ3, DNAL1, SNX13, SETD1B, MGLL, HNRNPL, NEK7, SMAD7, HOOK3, MACC1, STK40, BHLHE40, FKBP9, WDR43, PRKCA, LMNB2, VPS53, PLGRKT, SLC5A3, FAXC, KDM2A, KDELR2, E2F2, MAVS, SMCHD1, COPS2, SLC35A4, SUGT1, NIN, EXOC5, RBFOX2, EDN1, IK, OGA, GPR55, NFATC2IP, ZNF573, SLC35G1, ATP1A1, RHNO1, CSTB, TOR1AIP2, PIGK, SERP1, MYH10, ZBED1, SH3PXD2A, CALHM5, POGZ, EGR2, UBE2W, MAP2K1, PDE3A, APLP2, WASL, NCAPD2, TECPR2, CLK1, UBE2G1, MAN2A1, GNL3L, CTNNB1, IRX2, LIPG, EPG5, CTNNA1, TFRC, CALR, ZNF514, QKI, XRN2, PNPLA3, ATL2, TOMM5, EIF4G1, DUSP7, ATP8A1, HNRNPU, UBA1, FKBP1A, MAP1B, DDX21, HIF1AN, HYCC1, SRGAP1, PARD6B, FRMD5, LRRC8B, RNF213, RAN, RGS6, GLCCI1, FNDC3A, N4BP2L2, CA2, AP3S2, HDLBP, CBX5, XPO6, MBNL1, TNFRSF13B, SBNO1, ADSS2, CYRIA, PARP4, RTN4, SESN3, LMLN, POLA1, TMEM64, PCGF5, ARMC8, GOLGA3, SLC38A9, ANP32B, ARHGDIA, IPO7, HYPK, CDC27, REL, CNNM4, ARHGEF3, GATAD2B, ZNF629, RNF141, PMAIP1, EID2B, YTHDF1, YAP1, HCFC1, SLC35F6, MCM4, MAT2A, CAD, INSIG1, ADM, RPF2, MESD, USP45, MRE11, KHSRP, DHX40, LAMC1, TRIM35, ZNF800, TMEM237, PIGS, TENT5A, PHTF2, POLR2E, CDK16, CCDC171, JMJD1C, UBE2Z, KBTBD2, ATP8B2, ARRB2, ECHDC1, MACF1, EEF2, ZFYVE21, IGF2BP1, IDE, KMT2E, EXPH5, RBM3, SLC22A6, ITGB8, SLC35A2, MMP2, ZCCHC14, SS18, FAR1, ZFHX3, MIDN, UBL3, CCND1, RAPGEF6, FIGN, ASPM, CRLS1, SCOC, ZMYND8, PPIA, TNFRSF13C, CWC22, TET3, TMED5, NUCLEOLIN, GPRC5A, LSM11, SFMBT1, DDIT4, TGIF1, ASH1L, AKAP13, CRKL, TGOLN2, STARD4, RANBP6, ARFGEF3, TUBA1C, FBXL19, RUNX1T1, ALDH5A1, NLN, ZHX1, PAWR, SRCIN1, RDX, RSRC1, LMNB1, TUBA1B, ENPP5, GNL2, USP6NL, SERBP1, GXYLT1, MCMBP, GTF3C4, SEMA3E, ERO1B, DYNLT3, XPO7, FGF2, ADAR, ZBTB37, HELZ, KDELR1, PRRC2C, SMG1, CDK6, SLC30A7, RRM2B, TP53, TMOD3, MAN2B2, DAZAP1, NCAPG2, RBBP4, SOAT1, OCIAD1, CHD9, COPB2, ARHGAP12, SLC16A1, PTAR1, ZNF121, TRIO, PDS5A, SACS, VLDLR, ZNF385A, STAU1, SLC25A32, ANXA2, HUWE1, NUP133, KRAS, GOLIM4, PRDX3, GGA3, RABL3, EEF2K, SMIM13, GNAI2, NFIC, BTG2, RPS6KA3, LRATD2, FAM241A, AHNAK, GAN, MARCKS, PCGF3, IRF2BP2, SUCO, RAC1, PLAGL2, STC2, MBNL3, SIK2, HEATR1, OSBPL8, SCD, TMEM245, DPY19L4, SRGAP2, H2BC11, SLC38A1, ACSL4, POFUT1, MAP3K9, FUBP1, CDK17, C18orf32, PRKAR1A, HYCC2, SPC25, TARDBP, FBXL8, SLC1A5, NEK9, CANX, SFT2D2, COPB1, SLC30A5, PSMG1, RUNDC1, ZNF367, MCOLN2, AGO3, CLIC4, SNRNP48, CLCN3, LTBP1, NAA40, PTCHD1, CCDC117, ITPR2, ANXA7, SEC23A, PPP1CC, SESN2, CIT, NCAPG, FOXK1, CCNT2, ZC3H12D, NF2, POLR2A, ACTG1, NEMP1, BAHD1, ANLN, SKIL, MBD1, SLX4, POU2F1, CTSZ, CERS6, FDFT1, TNRC6C, SUFU, AKR7A2, LMAN1, DSC2, MAZ, CCN2, FBXW7, ZC3H11A, SMIM15, NPLOC4, BAG4, VAT1, ZNF174, DEPDC1B, CDS2, NDRG1, USP22, MYO5A, PDE12, SENP5, PIGR, TRIM2, PNISR, MEF2A, CAP1, GOLGA4, TMEM144, RLIM, SFPQ, SEMA7A, NEK3, NAP1L1, ZNF772, SEC24B, SUB1, LNPEP, ZBTB7A, HNRNPC, KLF13, ZNF445, TRAPPC10, CLOCK, TMEM9, RASSF3, MYC, PPIC, BAX, HNRNPA2B1, MTCL2, PNO1, CLN8, SNRK, PHC3, SYNE1, PTMS, PCMTD2, GPBP1, TCF3, PEX5, ACVR2B, CAPZA1, NFE2L2, SOCS5, PDE4D, IRAK4, VPS13A, DRAM1, KPNB1, EID1, CREBBP, SRSF4, PHAX, SMARCD2, CDK4, CDK2, GPBP1L1, BMPR2, RFK, STAT3, DCAF7, PPP3R1, BPNT2, ACBD3, ERBB2, CD2AP, EOGT, ITPKB, TANK, RAB8B, PRICKLE2, PFN1, PAFAH1B1, SHISA9, DCBLD2, TRAK2, CCNB2, DAB2, PSD3, TENT5C, ULK2, ILF3, RNF20, ATXN1, POLQ, ARL5B, KLHL9, GTPBP2, EDEM1, PRPF8, GATA6, ABI2, LYSMD3, CAB39, PRKACB, SERINC3, ZFP36L1, DDX17, NME6, SPTLC2, AMMECR1, YWHAZ, PGRMC1, KHNYN, YWHAE, PKM, NFIB, SPIC, PTBP2, ZNF134, GLO1, PRELID3B, ZNF805, CEP20, BIRC5, ACTN4, AMD1, FANCI, RESF1, HS3ST1, CELSR2, CALML4, KMT5B, TRA2B, SGPP1, GNL1, CERK, ACBD5, MDM4, TSC22D2, LBR, JARID2, UGDH, EZH2, BMAL1, UBQLN1, PGM2L1, THBS1, ETV3, ZNF703, ACTR2, MARCHF8, SSX2IP, CRIM1, HSPA1B, C6orf62, ADAM10, ARPC5, BLTP2, P4HB, XKR4, CEP120, PTGR3, RAD21, ZNF148, SRCAP, NIPA1, CD44, TBC1D22B, FAM168B, LTBP3, ZFP91, HIPK1, NUP50, GPCPD1, COL19A1, SLC39A6, PABIR2, DYRK2, SMU1, CHUK, MAP2K4, CD164, TUB, GBF1, SSR2, PSIP1, DMTF1, BAZ2A, G3BP2, CELF2, SPINK1, KATNAL1, YY1, TBC1D16, ETF1, CCNT1, PTGIS, SFXN1, GCFC2, BCLAF1, PSME4, SRSF11, HYOU1, MAP4K4, CD55, NDE1, ABL2, TGIF2, PTDSS1, USP53, GRHL2, ZBTB38, HSBP1, EIF4EBP2, PURB, ATP5MC3, ARID5B, ATP6V1C1, ATF6, NR2F2, S100A4, ZNF460, ATL3, MAP3K7, PCNX4, NFIA, DRAXIN, HEG1, MRGBP, METTL21A, TSPYL1, PPP4R2, PTP4A2, LIG4, BRD4, CSE1L, RORA, E2F3, FBXO28, HMBOX1, SUPT16H, KDM5A, PLEKHG4, ENDOD1, CDKN1B, MAST4, DIP2B, SETD5, PER1, EIF4G2, DCAF8, PKIA, MAPK8, TMEM50A, RNF149, ICMT, ETS1, ANKRD52, CDC50A, RCC2, MTHFD2, DICER1, ISG20L2, TOB2, KPNA1, RAP2B, CD59, SYNPR, CCDC137, TFDP2, UBE2D2, RBM8A, POGK, XRCC5, RDH10, CLDN12, EPB41, PSMD11, VPS36, RAB1B, KIF1C, SKI, DENND6A, ATP6V0E1, HIF1A, FMN1, MID1IP1, PDE4DIP, ITGA5, SLC7A1, ATG9A, LARP1, TNRC6A, TMBIM6, TXNDC12, CCND2, ZBTB25, LIMCH1, BRAF, EDIL3, GNAI3, RABGAP1L, C11orf24, SLC23A2, FRMD6, LZIC, FJX1, SNRNP200, RPL7L1, TNC, CAV1, MTF2, EIF4G3, MSI2, TP53BP1, RGS5, EIF2AK3, NXT2, TEAD1, ZNF652, B4GALT1, RPS6KB1, CALCOCO2, STAG2, FBN1, UBAP1, ULK3, CASTOR2, VCPIP1, SOBP, SRSF3, ETNK1, TPR, UBN2, WDR26, RBM47, HNRNPH1, PRRC2B, TAOK1, HNRNPA0, PSMD5, FOSL2, VEGFA, USP31, FASN, ZRANB2, TMEM184B, OTUD7B, LRRC8D, NUCKS1, EIF5A, HSPA14, ARHGEF2, ARL6IP5, ZNF264, ALG13, TP53INP1, WDR48, CKAP4, CXorf38, PPRC1, WDR6, PTGS2, HMGB2, CASK, RBM41, ZNF280B, KIAA0930, FBRS, SIK1, ATAD2B, APOA1, ZMYM4, NOTCH2, LMTK2, NUDT5, TPP1, GPC5, TIMP2, ZNF708, TSPAN3, TOB1, GJD3, EEF1A1, KIAA1671, SF3B2, ZNF711, IFIT3, PDZD8, SYPL1, BRD2, TNS3, LYRM7, BCL11B, SMNDC1, MRPL19, SON, NRAS, TIA1, FAM193A, MMS19, YTHDF3, MYBL1, PPARG, PRR14L, CDK5R1, EGFR, NEDD4, ATP2A2, EIF2S3, FAM167B, PPM1B, BAP1, UBE2D3, MIB1, PIAS3, EEF1D, RALGAPB, ATP2B4, TNFSF15, MLXIP, PRKAR2A, ATP5F1A, BMAL2, PHACTR2, GSKIP, HMGN3, PPP1R12C, ATN1, NUMB, SMARCAD1, RPS4X, G3BP1, ANTXR1, APEX1, ZNF678, NR3C1, SPPL2A, GPRIN3, CHIC1, TBL1XR1, FHL2, CD46, MEF2D, A1CF, RAC2, TMEM106B, ARHGAP35, CCR6, THRA, SLIT2, TMEM33, WAPL, G2E3, ICAM1, UBXN4, ZBTB41, FRS2, SEC62, PALS1, EIF4A1, RAB33B, FEM1C, DNAJB4, WDR36, TMLHE, LIFR, PRPF38A, DDX3X, CDK19, LRPPRC, INTU, AKAP12, ADAMTS5, KLHL42, MINK1, CD226, CDC25A, PARP1, CYRIB, GRPEL2, BTN3A2, ZSWIM6, DUSP16, PIP4K2C, MKLN1, NCOA3, USP9X, CDK1, ZRANB1, SH3BGRL, RBM14, GLYR1, PLXNA3, ACTC1, IPO9, JUN, MTF1, CPEB2, GNAQ, MET, UBE2D1, MED21, PAFAH1B2, FKBP4, PRXL2A, NACC2, NOXA1, CYP1B1, VMA21, CELF1, CYCS, NAA50, RPL17, SNX10, TRPV2, ANKRD50, STARD7
